Paper: PMC11942310
Source: Rummagene, which extracts columns of genes from supplementary tables. Genes are given as human symbols even where the study used another organism, and not in the table's order.

Column: ijms-26-02605.nxml-Table_2-Unnamed_0
Genes (19): DOT1L, HDAC11, HDAC2, HDAC3, HDAC5, HDAC8, HDAC9, KAT2A, KAT5, KAT6A, KAT7, KDM2B, KDM3A, KDM5A, KDM5B, KDM6B, NSD3, SETD1A, SIRT1
